Source: Rummagene, which extracts columns of genes from supplementary tables. Genes are given as human symbols even where the study used another organism, and not in the table's order.

Genes (93): GPR84 GPR137 GPR17 GPR149 GPR171 GPR85 LGR5 GPR31 CXCL11 GPR45 MRGPRD MRGPRF CCL2 GPR18 GPR139 CXCL12 GPR141 CCL19 CCL20 GPR162 GPER1 GPR151 TAAR5 CCL1 GRP GPR61 CXCL16 PCLAF P2RY8 GPR26 OPN5 ADGRB2 TRH CXCL8 GPR101 PMCH BRD2 ACKR1 CCL22 GPR157 GPR39 GPR148 ADGRG3 GPR25 GPR161 GPR65 CXCL13 CCRL2 GPR135 GPR107 OXGR1 LGR6 GPR146 MRGPRX4 GPR55 GPR150 LGR4 GPR78 GPR37 GPR132 GPR4 GPR176 ADGRA1 CCL13 GPR3 GPR152 CCL25 GPR52 ADGRB3 CCL27 GPR37L1 GPR27 GPR50 GPR32 LPAR4 GPR83 GPR88 GPR12 CCL3 GPR22 ADGRB1 GIP VIP GPR6 ATP8A2 GPR75 GPR143 GPR142 GPR20 MRGPRE GPR15 GPR173 ACKR5
Column: mmc2.xlsx-Table_S1-Compound_Name
Caption: cell-based assay for fractions that could agonize members of a panel of 241 GPCRs (**Table S1**)  Table S1. List of Control Compounds Used for GPCR Agonist Screen, Related to Figure 1

Genes (157): GPR119 FFAR1 F2R EDNRB MC1R ADORA3 P2RY1 MTNR1A ACKR3 PRLHR CRHR1 PTGDR2 CHRM4 QRFPR PTGER3 C3AR1 F2RL3 CXCR5 SCTR ADRA1B CALCR HCAR3 OPRL1 APLNR HTR1B MRGPRX2 FFAR4 TRHR CHRM2 NMBR HCRTR1 KISS1R C5AR2 HRH3 AVPR2 HRH2 HTR1A OXER1 SSTR1 CCKAR PROKR2 ADCYAP1R1 S1PR3 CXCR1 OPRD1 CCR6 P2RY12 MC3R RXFP3 MLNR NPY2R NTSR1 P2RY6 S1PR4 OPRM1 MC5R NPY1R ADRB1 LPAR3 CCR1 ADRB2 CX3CR1 NPFFR1 PTH1R CCR5 LHCGR HTR1E P2RY4 HCAR2 MCHR1 PTGFR BRS3 CCKBR PTH2R SSTR5 HTR1F F2RL1 TACR2 DRD4 PTGER4 CXCR2 LPAR5 CMKLR2 MC4R CCR7 PROKR1 BDKRB2 AGTR1 UTS2R HTR5A HCRTR2 CRHR2 CCR8 LPAR2 GLP2R S1PR2 P2RY11 CHRM1 DRD5 DRD1 AVPR1A CNR1 SSTR3 CCR4 TACR3 CXCR3 CMKLR1 ADRA2C OXTR CXCR6 MRGPRX1 P2RY2 TBXA2R OPRK1 CCR3 FPR1 CCR2 TACR1 PTGIR NMUR1 GIPR CNR2 GALR1 FSHR CHRM5 FPR2 PTAFR C5AR1 GPR35 CXCR4 ADRA2A GALR2 GRPR HRH1 BDKRB1 SSTR2 HTR2C EDNRA VIPR1 HRH4 CHRM3 GLP1R GPR183 VIPR2 LTB4R GCGR NPBWR2 ADRA2B PTGER2 NPBWR1 CCR9 GHSR AVPR1B DRD3 CCR10 MCHR2 HTR2A
Column: mmc2.xlsx-Table_S1-Assay_Target
Caption: cell-based assay for fractions that could agonize members of a panel of 241 GPCRs (**Table S1**)  Table S1. List of Control Compounds Used for GPCR Agonist Screen, Related to Figure 1

Genes (228): GALR1 ADGRA1 ADRA2A NTSR1 CXCR2 APLNR TACR1 NPY2R ADRA1B CCRL2 MCHR2 CHRM4 PTGER3 NPBWR2 LGR4 P2RY2 SSTR2 GPR183 GPR141 GPR132 HTR1E ADRB2 GPR151 ADRB1 HTR2C MRGPRE GRPR LPAR2 AGTR1 GPR162 GPR3 F2RL3 GPR171 CCR5 PTGER4 GPR101 MCHR1 CCR8 FSHR CXCR1 AVPR2 PTH2R GPR25 GPER1 DRD1 C5AR2 AVPR1B TACR3 SSTR5 GPR148 PROKR1 HTR1A DRD5 LPAR4 ADORA3 KISS1R MRGPRX2 EDNRB LGR5 GPR37L1 BDKRB1 HTR5A GPR35 GPR52 TBXA2R GPR173 GPR20 ACKR1 PTGER2 ACKR5 OXTR CNR2 GPR55 GPR78 GPR146 GPR85 GPR4 P2RY8 GPR176 MRGPRX4 OPRD1 PTGDR2 CMKLR1 NPFFR1 HRH2 SSTR3 OPRM1 MRGPRD TAAR5 MC5R CCKAR CCR9 CHRM5 LGR6 ADRA2B GPR15 GPR139 F2RL1 MRGPRF CCR7 CNR1 HRH3 HTR1F GPR32 PTGIR GPR137 SSTR1 GPR26 P2RY4 S1PR2 GPR17 MC3R CCKBR CHRM1 TRHR PTAFR VIPR2 ACKR3 S1PR4 GPR45 ADGRB3 MC4R LPAR3 VIPR1 CXCR5 GPR50 C5AR1 CCR1 GPR83 FPR1 CRHR2 GPR149 CCR2 CCR10 CXCR3 HTR1B GPR88 ADGRB2 GPR22 GPR37 CCR4 HTR2A FFAR1 PTH1R GPR31 GPR12 GPR152 OXGR1 NPBWR1 CCR3 P2RY11 MC1R GPR84 TACR2 CMKLR2 HCAR3 CX3CR1 OPRK1 CCR6 GPR18 GPR39 GHSR P2RY6 P2RY12 GPR75 GPR135 GALR2 GPR157 NPY1R FFAR4 C3AR1 OPRL1 ADRA2C PRLHR GPR107 MTNR1A GPR150 LPAR5 BDKRB2 PROKR2 CHRM3 DRD3 GPR119 GPR61 GPR6 GPR65 S1PR3 OXER1 NMUR1 HRH1 GIPR GCGR MRGPRX1 RXFP3 ADGRB1 HCRTR2 GPR143 UTS2R P2RY1 ADCYAP1R1 F2R AVPR1A NMBR HCRTR1 CALCR GPR161 OPN5 HCAR2 GLP1R LTB4R QRFPR EDNRA LHCGR ADGRG3 CXCR4 GPR27 CHRM2 GLP2R CRHR1 SCTR GPR142 CXCR6 PTGFR BRS3 HRH4 MLNR DRD4 FPR2
Column: mmc4.xlsx-Table_S3-ALL; mmc3.xlsx-Table_S2-GPCR_ID
Caption: of these GPCR-fraction pairs because of high background of either the receptor or fraction (**Table S3**)  Table S3. List of Hit Filtering by Receptor Type, Related to Figure 2

Genes (64): GPR171 GPR173 UTS2R HRH4 FPR1 FFAR4 GPR146 GPR143 GPR18 GPR132 CNR2 LPAR5 GPR15 GPR162 GPR135 NMUR1 GPR83 ADORA3 GHSR GPR35 FFAR1 GPR139 HTR1B GPR12 MRGPRX4 HTR1A LGR6 ADGRB3 MRGPRX2 GPR119 HTR1F LGR5 ADRA1B LPAR2 ADGRB1 GPR142 CXCR2 HRH1 AGTR1 GPR141 CXCR4 HTR2C GPR22 GPR176 OPN5 GPR17 NTSR1 HTR2A P2RY6 HTR5A CCRL2 P2RY4 GPR101 GPR150 ADCYAP1R1 GPR151 DRD3 S1PR4 GPR31 HTR1E GPR137 MRGPRD ACKR3 HCAR2
Column: mmc4.xlsx-Table_S3-30_50_ORPH_with_values_baseline_3SD
Caption: of these GPCR-fraction pairs because of high background of either the receptor or fraction (**Table S3**)  Table S3. List of Hit Filtering by Receptor Type, Related to Figure 2

Genes (52): GPR31 GPR135 ADGRB1 GPR12 UTS2R LPAR2 S1PR4 GPR171 LGR6 ADCYAP1R1 GHSR P2RY4 HTR2A GPR83 GPR85 HRH1 GPR143 OPN5 NMUR1 HTR1F GPR142 ADRA1B GPR22 GPR173 HTR1E GPR119 GPR176 GPR15 GPR35 FPR1 HCAR2 P2RY6 CCRL2 HTR1A LGR5 HRH4 HTR1B CNR2 GPR141 GPR150 DRD3 GPR151 MRGPRX2 GPR17 GPR137 GPR146 MRGPRX4 GPR162 AGTR1 CXCR2 GPR139 FFAR1
Column: mmc4.xlsx-Table_S3-No_media_background_30_50_ORPH
Caption: of these GPCR-fraction pairs because of high background of either the receptor or fraction (**Table S3**)  Table S3. List of Hit Filtering by Receptor Type, Related to Figure 2

Genes (37): DRD3 OPN5 CCRL2 HTR1A HCAR2 P2RY4 P2RY6 LGR5 UTS2R ADGRB1 HRH4 MRGPRX2 GPR143 GPR12 GHSR HRH1 HTR1F GPR151 GPR150 FPR1 GPR135 GPR142 GPR85 GPR83 GPR137 HTR2A GPR15 CNR2 GPR141 GPR31 ADCYAP1R1 ADRA1B GPR146 HTR1E AGTR1 HTR1B NMUR1
Column: mmc4.xlsx-Table_S3-Validation_Attempted
Caption: of these GPCR-fraction pairs because of high background of either the receptor or fraction (**Table S3**)  Table S3. List of Hit Filtering by Receptor Type, Related to Figure 2

Genes (20): HTR1B HTR2A HRH1 HRH4 OPN5 NMUR1 HTR1F UTS2R DRD3 ADGRB1 HTR1A FPR1 HCAR2 CNR2 MRGPRX2 HTR1E ADCYAP1R1 P2RY6 GPR146 GPR151
Column: mmc4.xlsx-Table_S3-Activity_retained
Caption: of these GPCR-fraction pairs because of high background of either the receptor or fraction (**Table S3**)  Table S3. List of Hit Filtering by Receptor Type, Related to Figure 2

Paper: PMC6706627
